Source: Rummagene, which extracts columns of genes from supplementary tables. Genes are given as human symbols even where the study used another organism, and not in the table's order.

Genes (884): AAK1, ABAT, ABHD12B, ABHD17B, ABHD6, ABTB2, ACMSD, ACOT4, ACOX2, ACSM3, ACSM4, ACSS3, ADAD1, ADAM17, ADAM32, ADAM33, ADAMTS12, ADAMTS13, ADAMTS2, ADAMTS6, ADAT1, ADAT2, ADCY10, ADGRB3, ADGRL2, ADORA2A, AGA, AGO4, AGR2, AKAP17A, AKT3, ALG13, ALG6, ALKBH8, ALOX12, AMPH, ANAPC10, ANGPT2, ANK3, ANKDD1B, ANKRD13D, ANKRD46, ANKUB1, ANTXR1, ANXA13, ANXA9, AP1AR, AP4S1, APBB2, APC2, APLF, APOOL, AQP11, ARFGAP3, ARHGAP35, ARHGEF11, ARHGEF37, ARID4A, ARL13A, ARL15, ARMC2, ARMH3, ARPC1A, ARPC2, ARSG, ART3, ASB11, ASB6, ASIP, ASPN, ATP6V1G3, ATRN, ATRX, ATXN7L1, AUP1, B3GALT2, B4GALT3, BACH2, BBOF1, BEND4, BET1, BICDL1, BICRA, BLTP3B, BMPER, BMPR1B, BMX, BPNT1, BRME1, BSDC1, BSND, BUD13, C11orf42, C11orf52, C19orf47, C19orf53, C1orf141, C1orf174, C2orf42, C7, CA8, CACNA1G, CACNA1S, CACNB1, CADM4, CADPS2, CAMK2N2, CASQ2, CATSPERG, CC2D2A, CCAR2, CCDC14, CCDC15, CCDC198, CCDC22, CCDC38, CCDC57, CCDC66, CCDC73, CCDC8, CCDC93, CCN1, CCNG1, CCNI, CCNK, CD274, CD302, CD6, CD82, CD83, CD8B, CDH24, CDH4, CDIN1, CDKL3, CDKL4, CELF5, CENPQ, CEP126, CEP135, CEP152, CEP164, CEP250, CEP290, CEP295, CEP63, CEP78, CEP85L, CFAP276, CGREF1, CHCHD3, CHD8, CHIC1, CIART, CKAP2L, CLCA4, CLDN1, CLDN5, CLHC1, CLVS1, CMTM6, CNOT1, CNRIP1, CNTLN, COL19A1, COL28A1, COMMD1, COPS2, CPEB3, CPED1, CPPED1, CRACR2B, CREB3L1, CREB3L4, CREM, CRIM1, CRIPTO, CRY1, CSF2RB, CSRP2, CTCFL, CTDSPL, CTIF, CTNNA1, CXCL2, CXorf66, CYBB, CYP2U1, CYSTM1, DCP1B, DCST2, DDHD1, DDX21, DDX43, DEDD2, DEGS1, DENND2A, DET1, DHX37, DISC1, DKK3, DMAC2L, DMD, DMGDH, DNAAF11, DNAAF2, DNAAF8, DNAH8, DNAI3, DNMBP, DOK5, DPH5, DPPA4, DPYD, DPYSL5, DRC4, DRC8, DROSHA, DSCC1, DSN1, DSTYK, DTX1, DTX4, DUSP10, DUSP19, DYDC2, DZIP1L, E2F5, ECE2, EDA, EDC3, EFCAB13, EFCAB5, EFCAB6, EFHD1, EGFL6, EGFLAM, EHD1, EIF1AX, ELMOD2, ELP4, EML6, ENO4, ENPEP, ENTPD1, ENTPD3, EPB41, EPC1, EPHX2, EPM2A, ERMAP, ETV6, EXD2, EXD3, EXOG, EXPH5, EYA2, F10, F2, F2RL1, FADS1, FAIM, FAM174C, FAM185A, FAM20A, FAM234B, FAM3C, FAM78B, FANK1, FAR1, FAT3, FBLN5, FBN1, FBXO11, FBXO9, FCGR1A, FDFT1, FGD2, FGFR1OP2, FHOD3, FJX1, FKBP6, FKBP7, FN3K, FOXN2, FOXO1, FOXRED2, FRAS1, FREM2, FRMD4B, FRMD5, FRS2, FXN, FXYD4, FYN, FZD3, G2E3, GAB3, GABRA5, GDI2, GDPGP1, GFOD1, GIMAP8, GIMD1, GIPC2, GLG1, GLIS2, GLT8D2, GMDS, GNAS, GPATCH11, GPLD1, GPR15, GPR37L1, GPR75, GRAMD1B, GRAMD1C, GRIA4, GRIN2D, GRIP2, GRPEL2, GSE1, GSKIP, GULP1, H3C6, HABP2, HAL, HARBI1, HAS1, HCFC2, HEXB, HINT3, HIPK1, HIVEP1, HK3, HMCES, HORMAD1, HSPA9, HSPBAP1, IBA57, ICAM1, IDNK, IFIT1, IFT140, IFT74, IGSF11, IGSF3, IHO1, IKZF5, IL12B, IL12RB1, IL12RB2, IL17B, IL17D, IL17RB, IL18RAP, IL1RAPL2, IL20RB, IL33R, IMMP1L, ING3, INO80, INPP4A, INSYN2A, INVS, IQCB1, IRF2, ISM2, ITGA1, ITGAE, ITGB1BP1, ITGB3, ITSN2, IZUMO2, JPT1, KCNIP1, KCNK5, KCNQ4, KDELR3, KDM1A, KDM6A, KGD4, KIAA0232, KIAA0319, KIAA1143, KISS1R, KLB, KLF13, KLHL35, KLHL4, KLHL42, KRR1, KRT20, KSR1, KTN1, L2HGDH, LARP7, LBX2, LCA5L, LCP2, LDLRAD1, LDLRAD3, LEO1, LHFPL2, LIN52, LLPH, LMAN1L, LNX1, LONRF1, LRCH1, LRCH3, LRIT3, LRP12, LRRC1, LRRC19, LRRC41, LRRC57, LRRC74B, LRRC9, LTBP2, LYRM1, LYSMD1, MACF1, MAGED1, MANEA, MAOB, MAP1B, MAP1S, MAP2K1, MAP3K1, MAP3K12, MAP3K14, MAP3K8, MARCHF10, MARCHF3, MARCHF4, MARCHF6, MARCHF8, MBD2, MBNL1, MCMDC2, MDFIC, MECOM, MECP2, MED27, MED8, MEFV, MEGF11, MEIOC, MEMO1, METTL14, METTL15, METTL25, METTL8, MFSD8, MGMT, MID2, MIX23, MKLN1, MKRN2, MLLT1, MLNR, MLST8, MLXIP, MMAA, MMP20, MMP25, MOG, MOSPD2, MPP7, MPST, MPZL3, MRNIP, MRPS7, MSL2, MSMB, MSRB2, MTMR11, MTMR3, MTMR7, MTRF1L, MTSS1, MTX2, MYBPC1, MYL4, MYO1D, MYSM1, MYZAP, NAA15, NAXE, NCOA7, NDUFAF4, NEBL, NELL2, NEMP2, NENF, NFASC, NFE2L3, NFKBIZ, NHSL1, NINL, NIPSNAP3B, NMNAT2, NMRK2, NMT2, NOTCH2, NOXRED1, NPAS1, NPFFR2, NPR2, NR2C2, NR5A1, NR6A1, NSMAF, NUDT6, NUFIP2, NUP188, OCIAD1, ODF2L, OLFML2A, OLFML2B, OPALIN, OSBP2, OSBPL10, OSBPL5, OSBPL6, OSGEPL1, OTOP1, OTUD7B, OVOL1, P2RX6, P3H2, PAAF1, PABIR2, PABPC1, PABPC1L, PACRGL, PAIP1, PAK1IP1, PAPPA2, PAPSS2, PAQR3, PARD6B, PARP11, PARP14, PARP8, PBX4, PCBP1, PCDH15, PCDHA3, PCLO, PCNX2, PDCD7, PDE6C, PDE7B, PDE8A, PDGFRA, PDGFRB, PDK4, PDLIM5, PDZD2, PDZRN4, PEX11A, PHF14, PHF21A, PHF7, PIAS3, PIGH, PIH1D1, PIK3IP1, PIN4, PIP4K2A, PIP4P1, PIR, PITPNC1, PITPNM2, PIWIL2, PIWIL4, PKD2L1, PLA2R1, PLAAT5, PLAC8L1, PLCE1, PLCXD2, PLEKHA7, PLPP2, PLSCR4, PMEPA1, PMFBP1, PODN, POFUT1, POGZ, POLN, POLR3H, POPDC1, PPEF1, PPEF2, PPFIA2, PPM1E, PPP1CC, PPP1R12B, PPP1R14D, PPP1R16B, PPP1R3E, PRAM1, PRICKLE2, PRKCE, PRKD3, PRKDC, PRPF39, PRSS12, PRSS41, PSD, PSMA3, PSMC1, PTGER2, PTPN11, PTPRE, PTPRN, PTRH2, PXYLP1, RAB22A, RAB36, RAB38, RAB3C, RABEPK, RABIF, RALGPS1, RANBP17, RAP1A, RAPGEF1, RAPGEF2, RARRES1, RASA1, RASGRF1, RASGRP1, RASGRP4, RASIP1, RASSF8, RBM20, RBM48, RBMS1, RCOR1, RCSD1, RETREG1, RFC5, RFXAP, RGS17, RGS20, RGS7, RHAG, RHBDL2, RHOF, RINT1, RIPOR3, RLF, RNF111, RNF13, RNF144B, RNF17, RNF180, RNF39, RORA, RPIA, RPN1, RPS6KA3, RPS6KA6, RWDD2A, S100A2, SALL2, SCAMP4, SCN2A, SCN7A, SCUBE1, SDR42E2, SEC31B, SEL1L2, SEPTIN12, SERGEF, SERPINC1, SERPINI1, SGMS2, SGPL1, SH3GL2, SHANK1, SHC4, SHF, SHISAL2B, SHOX2, SHROOM3, SHROOM4, SHTN1, SIAH2, SIX1, SLC10A6, SLC12A8, SLC22A15, SLC23A1, SLC24A5, SLC25A14, SLC25A26, SLC25A4, SLC27A1, SLC28A2, SLC2A6, SLC35A5, SLC35E1, SLC38A1, SLC38A6, SLC44A5, SLC60A1, SLC68A1, SLC6A4, SLC7A8, SLC7A9, SLC9B1, SLITRK3, SMAD9, SMIM26, SNED1, SNRNP35, SOAT2, SOCS4, SPAG17, SPAG6, SPAG7, SPATA21, SPEF2, SPOPL, SPPL3, SPRTN, SPRY1, SPTSSA, SQLE, SRD5A3, SRFBP1, ST6GALNAC2, STAMBPL1, STAR, STAT1, STAT4, STEAP3, STIM1, STK3, STON2, STX16, SUFU, SUSD1, SV2A, SYCE2, SYCP1, SYNC, SYNPR, SYT14, SYTL2, TAF9B, TALDO1, TBC1D16, TBC1D22A, TBC1D8, TCEANC, TCF7L2, TDRD7, TDRKH, TENT5C, TERT, TESK2, TEX9, TFIP11, TGDS, TGFB2, TGFBR1, THBS1, THY1, TIE1, TIMM8B, TJP2, TKT, TLE4, TLL2, TMC1, TMED4, TMEM126A, TMEM140, TMEM204, TMEM218, TMEM243, TMEM260, TMEM263, TMEM45B, TMEM79, TMEM92, TMPRSS11F, TNFRSF17, TNIP2, TNNT1, TNNT2, TOPORS, TP53I3, TPCN2, TPK1, TRAFD1, TRIM26, TRIM35, TRIM47, TRIM59, TRIP6, TRMT11, TRMT2B, TRUB1, TSHZ2, TSKS, TSNAXIP1, TSPAN9, TSSK2, TTC23, TTC23L, TTC32, TTC39B, TTC39C, TTPA, TUBB1, TUBB2B, TUBGCP2, TUT7, TWIST2, UBAP1, UBE2E1, UBE2K, UBTD1, UNC5B, USP20, VAV3, VMA21, VPS53, WASF1, WASL, WBP2NL, WDR24, WDR41, WDR88, WDR93, WEE2, WNK1, WNT2B, WWC2, WWC3, XAF1, XPNPEP1, XPO7, XRCC2, YWHAH, ZBTB48, ZBTB49, ZC2HC1A, ZDHHC1, ZDHHC19, ZFAND6, ZFP14, ZFP2, ZFP30, ZFYVE28, ZMAT4, ZMYND12, ZNF133, ZNF202, ZNF212, ZNF280D, ZNF292, ZNF32, ZNF382, ZNF420, ZNF48, ZNF512, ZNF519, ZNF529, ZNF568, ZNF605, ZNF655, ZNF668, ZNF704, ZNF791, ZNF827, ZRANB3
Column: peerj-07-6577-s009.xlsx-Sheet1-gene_name
Caption: in this study. The list of differentially expressed lncRNA target genes is shown in **Table S7**  Table S7. The information for differentially expressed lncRNA target genes  Click here for additional data file

Genes (889): AAK1, ABAT, ABHD12B, ABHD17B, ABHD6, ABTB2, ACMSD, ACOT4, ACOX2, ACSM3, ACSM4, ACSS3, ADAD1, ADAM17, ADAM32, ADAM33, ADAMTS12, ADAMTS13, ADAMTS2, ADAMTS6, ADAT1, ADAT2, ADCY10, ADGRB3, ADGRL2, ADORA2A, AGA, AGO4, AGR2, AKAP17A, AKT3, ALG13, ALG6, ALKBH8, ALOX12, AMPH, ANAPC10, ANGPT2, ANK3, ANKDD1B, ANKRD13D, ANKRD46, ANKUB1, ANTXR1, ANXA13, ANXA9, AP1AR, AP4S1, APBB2, APC2, APLF, APOOL, AQP11, ARFGAP3, ARHGAP35, ARHGEF11, ARHGEF37, ARID4A, ARL13A, ARL15, ARMC2, ARMH3, ARPC1A, ARPC2, ARSG, ART3, ASB11, ASB6, ASIP, ASPN, ATP6V1G3, ATRN, ATRX, ATXN7L1, AUP1, B3GALT2, B4GALT3, BACH2, BBOF1, BEND4, BET1, BICDL1, BICRA, BLTP3B, BMPER, BMPR1B, BMX, BPNT1, BRME1, BSDC1, BSND, BUD13, C11orf42, C11orf52, C19orf47, C19orf53, C1orf141, C1orf174, C2orf42, C7, CA8, CACNA1G, CACNA1S, CACNB1, CADM4, CADPS2, CAMK2N2, CASQ2, CATSPERG, CC2D2A, CCAR2, CCDC14, CCDC15, CCDC198, CCDC22, CCDC38, CCDC57, CCDC66, CCDC73, CCDC8, CCDC93, CCN1, CCNG1, CCNI, CCNK, CD274, CD302, CD6, CD82, CD83, CD8B, CDH24, CDH4, CDIN1, CDKL3, CDKL4, CELF5, CENPQ, CEP126, CEP135, CEP152, CEP164, CEP250, CEP290, CEP295, CEP63, CEP78, CEP85L, CFAP276, CGREF1, CHCHD3, CHD8, CHIC1, CIART, CKAP2L, CLCA4, CLDN1, CLDN5, CLHC1, CLVS1, CMTM6, CNOT1, CNRIP1, CNTLN, COL19A1, COL28A1, COMMD1, COPS2, CPEB3, CPED1, CPPED1, CRACR2B, CREB3L1, CREB3L4, CREM, CRIM1, CRIPTO, CRY1, CSF2RB, CSRP2, CTCFL, CTDSPL, CTIF, CTNNA1, CXCL2, CXorf66, CYBB, CYP2U1, CYSLTR2, CYSTM1, DCP1B, DCST2, DDHD1, DDX21, DDX43, DEDD2, DEGS1, DENND2A, DET1, DHX37, DISC1, DKK3, DMAC2L, DMD, DMGDH, DNAAF11, DNAAF2, DNAAF8, DNAH8, DNAI3, DNMBP, DOK5, DPH5, DPPA4, DPYD, DPYSL5, DRC4, DRC8, DROSHA, DSCC1, DSN1, DSTYK, DTX1, DTX4, DUSP10, DUSP19, DYDC2, DZIP1L, E2F5, ECE2, EDA, EDC3, EFCAB13, EFCAB5, EFCAB6, EFHD1, EGFL6, EGFLAM, EHD1, EIF1AX, ELMOD2, ELP4, EML6, ENO4, ENPEP, ENTPD1, ENTPD3, EPB41, EPC1, EPHX2, EPM2A, ERMAP, ETV6, EXD2, EXD3, EXOG, EXPH5, EYA2, F10, F2, F2RL1, FADS1, FAIM, FAM174C, FAM185A, FAM20A, FAM234B, FAM3C, FAM78B, FANK1, FAR1, FAT3, FBLN5, FBN1, FBXO11, FBXO9, FCGR1A, FDFT1, FGD2, FGFR1OP2, FHOD3, FJX1, FKBP6, FKBP7, FN3K, FOXN2, FOXO1, FOXRED2, FRAS1, FREM2, FRMD4B, FRMD5, FRS2, FXN, FXYD4, FYN, FZD3, G2E3, GAB3, GABRA5, GDI2, GDPGP1, GFOD1, GIMAP8, GIMD1, GIPC2, GLG1, GLIS2, GLT8D2, GMDS, GNAS, GPATCH11, GPLD1, GPR15, GPR37L1, GPR75, GRAMD1B, GRAMD1C, GRIA4, GRIN2D, GRIP2, GRPEL2, GSE1, GSKIP, GULP1, H3C6, HABP2, HAL, HARBI1, HAS1, HCFC2, HEXB, HINT3, HIPK1, HIVEP1, HK3, HMCES, HORMAD1, HOXD1, HSPA9, HSPBAP1, IBA57, ICAM1, IDNK, IFIT1, IFT140, IFT74, IGSF11, IGSF3, IHO1, IKZF5, IL12B, IL12RB1, IL12RB2, IL17B, IL17D, IL17RB, IL18RAP, IL1RAPL2, IL20RB, IL33R, IMMP1L, ING3, INO80, INPP4A, INSYN2A, INVS, IQCB1, IRF2, ISM2, ITGA1, ITGA3, ITGAE, ITGB1BP1, ITGB3, ITSN2, IZUMO2, JPT1, KCNIP1, KCNK5, KCNQ4, KDELR3, KDM1A, KDM6A, KGD4, KIAA0232, KIAA0319, KIAA1143, KISS1R, KLB, KLF13, KLHL35, KLHL4, KLHL42, KMT2E, KRR1, KRT20, KSR1, KTN1, L2HGDH, LARP7, LBX2, LCA5L, LCP2, LDLRAD1, LDLRAD3, LEO1, LHFPL2, LIN52, LLPH, LMAN1L, LNX1, LONRF1, LRCH1, LRCH3, LRIT3, LRP12, LRRC1, LRRC19, LRRC41, LRRC57, LRRC74B, LRRC9, LTBP2, LYRM1, LYSMD1, MACF1, MAGED1, MANEA, MAOB, MAP1B, MAP1S, MAP2K1, MAP3K1, MAP3K12, MAP3K14, MAP3K8, MARCHF10, MARCHF3, MARCHF4, MARCHF6, MARCHF8, MBD2, MBNL1, MCMDC2, MDFIC, MECOM, MECP2, MED27, MED8, MEFV, MEGF11, MEIOC, MEMO1, METTL14, METTL15, METTL25, METTL8, MFSD8, MGMT, MID2, MIX23, MKLN1, MKRN2, MLLT1, MLNR, MLST8, MLXIP, MMAA, MMP20, MMP25, MOG, MOSPD2, MPP7, MPST, MPZL3, MRNIP, MRPS7, MSL2, MSMB, MSRB2, MTMR11, MTMR3, MTMR7, MTRF1L, MTSS1, MTX2, MYBPC1, MYL4, MYO1D, MYSM1, MYZAP, NAA15, NAXE, NCOA7, NDUFAF4, NEBL, NELL2, NEMP2, NENF, NFASC, NFE2L3, NFKBIZ, NHSL1, NINL, NIPSNAP3B, NMNAT2, NMRK2, NMT2, NOTCH2, NOXRED1, NPAS1, NPFFR2, NPR2, NR2C2, NR5A1, NR6A1, NSMAF, NUDT6, NUFIP2, NUP188, OCIAD1, ODF2L, OLFML2A, OLFML2B, OPALIN, OSBP2, OSBPL10, OSBPL5, OSBPL6, OSGEPL1, OTOP1, OTUD7B, OVOL1, P2RX6, P3H2, PAAF1, PABIR2, PABPC1, PABPC1L, PACRGL, PAIP1, PAK1IP1, PAPPA2, PAPSS2, PAQR3, PARD6B, PARP11, PARP14, PARP8, PBX4, PCBP1, PCDH15, PCDHA3, PCLO, PCNX2, PDCD7, PDE6C, PDE7B, PDE8A, PDGFRA, PDGFRB, PDK4, PDLIM5, PDZD2, PDZRN4, PEX11A, PHF14, PHF21A, PHF7, PIAS3, PIGH, PIH1D1, PIK3IP1, PIN4, PIP4K2A, PIP4P1, PIR, PITPNC1, PITPNM2, PIWIL2, PIWIL4, PKD2L1, PLA2R1, PLAAT5, PLAC8L1, PLCE1, PLCXD2, PLEKHA7, PLPP2, PLSCR4, PMEPA1, PMFBP1, PODN, POFUT1, POGZ, POLN, POLR3H, POPDC1, PPEF1, PPEF2, PPFIA2, PPM1E, PPP1CC, PPP1R12B, PPP1R14D, PPP1R16B, PPP1R3E, PRAM1, PRICKLE2, PRKCE, PRKD3, PRKDC, PRPF39, PRSS12, PRSS41, PSD, PSMA3, PSMA5, PSMC1, PTGER2, PTPN11, PTPRE, PTPRN, PTRH2, PXYLP1, RAB22A, RAB36, RAB38, RAB3C, RABEPK, RABIF, RALGPS1, RANBP17, RAP1A, RAPGEF1, RAPGEF2, RARRES1, RASA1, RASGRF1, RASGRP1, RASGRP4, RASIP1, RASSF8, RBM20, RBM48, RBMS1, RCOR1, RCSD1, RETREG1, RFC5, RFXAP, RGS17, RGS20, RGS7, RHAG, RHBDL2, RHOF, RINT1, RIPOR3, RLF, RNF111, RNF13, RNF144B, RNF17, RNF180, RNF39, RORA, RPIA, RPN1, RPS6KA3, RPS6KA6, RWDD2A, S100A2, SALL2, SCAMP4, SCN2A, SCN7A, SCUBE1, SDR42E2, SEC31B, SEL1L2, SEPTIN12, SERGEF, SERPINC1, SERPINI1, SGMS2, SGPL1, SH3GL2, SHANK1, SHC4, SHF, SHISAL2B, SHOX2, SHROOM3, SHROOM4, SHTN1, SIAH2, SIX1, SLC10A6, SLC12A8, SLC22A15, SLC23A1, SLC24A5, SLC25A14, SLC25A26, SLC25A4, SLC27A1, SLC28A2, SLC2A6, SLC35A5, SLC35E1, SLC38A1, SLC38A6, SLC44A5, SLC60A1, SLC68A1, SLC6A4, SLC7A8, SLC7A9, SLC9B1, SLITRK3, SMAD9, SMIM26, SNED1, SNRNP35, SOAT2, SOCS4, SPAG17, SPAG6, SPAG7, SPATA21, SPEF2, SPOPL, SPPL3, SPRTN, SPRY1, SPTSSA, SQLE, SRD5A3, SRFBP1, ST6GALNAC2, STAMBPL1, STAR, STAT1, STAT4, STEAP3, STIM1, STK3, STON2, STX16, SUFU, SUSD1, SV2A, SYCE2, SYCP1, SYNC, SYNPR, SYT14, SYTL2, TAF9B, TALDO1, TBC1D16, TBC1D22A, TBC1D8, TCEANC, TCF7L2, TDRD7, TDRKH, TENT5C, TERT, TESK2, TEX9, TFIP11, TGDS, TGFB2, TGFBR1, THBS1, THY1, TIE1, TIMM8B, TJP2, TKT, TLE4, TLL2, TMC1, TMED4, TMEM126A, TMEM140, TMEM204, TMEM218, TMEM243, TMEM260, TMEM263, TMEM45B, TMEM79, TMEM92, TMPRSS11F, TNFRSF17, TNIP2, TNNT1, TNNT2, TOPORS, TP53I3, TPCN2, TPK1, TRAFD1, TRIM26, TRIM35, TRIM47, TRIM59, TRIP6, TRMT11, TRMT2B, TRUB1, TSHZ2, TSKS, TSNAXIP1, TSPAN9, TSSK2, TTC23, TTC23L, TTC32, TTC39B, TTC39C, TTPA, TUBB1, TUBB2B, TUBGCP2, TUT7, TWIST2, UBAP1, UBE2E1, UBE2K, UBTD1, UNC5B, USP20, VAV3, VMA21, VPS53, WASF1, WASL, WBP2NL, WDR24, WDR41, WDR88, WDR93, WEE2, WNK1, WNT2B, WWC2, WWC3, XAF1, XPNPEP1, XPO7, XRCC2, YWHAH, ZBTB48, ZBTB49, ZC2HC1A, ZDHHC1, ZDHHC19, ZFAND6, ZFP14, ZFP2, ZFP30, ZFYVE28, ZMAT4, ZMYND12, ZNF133, ZNF202, ZNF212, ZNF280D, ZNF292, ZNF32, ZNF382, ZNF420, ZNF48, ZNF512, ZNF519, ZNF529, ZNF568, ZNF605, ZNF655, ZNF668, ZNF704, ZNF791, ZNF827, ZRANB3
Column: peerj-07-6577-s007.xlsx-Sheet1-gene_name; peerj-07-6577-s008.xlsx-Sheet1-gene_name
Caption: transcripts were determined using CNCI. Detailed information for the predicted lncRNAs is shown in **Table S5**  Table S5. Details of identified lncRNAs  Click here for additional data file

Genes (61): ANKRD49, APEX1, ARG1, ATXN2L, BROX, CASP3, CCL20, CD109, CD164, CSF3, CXCL8, CYSLTR2, DCBLD1, DNAJB9, DNAJC3, DNTTIP1, DRAM1, ECHDC2, EIF4E3, EPHA1, FOXO1, GDPD1, GXYLT2, HECA, HOXB9, HSPA5, IGFBP4, KAT2A, KIF24, LCN2, LRRK2, MAP2K4, MCM4, MPLKIP, NAT10, OGA, OGT, OSM, PAPPA, PGP, PPBP, PRR11, RFFL, RNF2, RPL38, S100A9, SEC24B, SERPINB2, SERPING1, SLC9D1, SOD2, STOM, TANGO2, TCAF1, TEAD4, THNSL1, TMEM38A, TNFAIP6, UPK1B, ZBP1, ZPR1
Column: peerj-07-6577-s010.xls-Sheet1-Unnamed_6
Caption: nine validated lncRNAs and their target genes into the lncRNA-mRNA regulatory network (Fig. 7; **Table S8**)  Table S8. The detailed information of lncRNA-mRNA regulatory network  Click here for additional data file

Genes (222): ABCG2, ADAMTS4, ADAMTS6, ADD2, ADM2, ADORA2A, AKAP8, AKT1S1, ANKRD1, ANKRD49, APEX1, AREG, ARG1, ARL2BP, ARRDC3, ASNS, ATF3, ATF4, ATXN2L, BRAF, BROX, C2CD3, CASC3, CASP3, CCDC86, CCL20, CD109, CD14, CD164, CDA, CDC25B, CDK2AP2, CHAF1A, CHI3L2, CHM, CIPC, CKAP2, COL1A2, CPNE1, CREBRF, CSF3, CTH, CTSB, CXCL2, CXCL8, CYB5B, CYSLTR2, DCBLD1, DDO, DDX21, DEK, DHRS7, DNAJB13, DNAJB9, DNAJC3, DNTTIP1, DRAM1, DSTN, DUSP4, DYNLL1, ECHDC2, EGLN3, EIF4E3, EMILIN2, EPHA1, EPOR, ETFRF1, EXO1, FBXO42, FGF21, FKBP4, FOSL1, FOXO1, GABRP, GAS2L1, GDPD1, GJA9, GPLD1, GXYLT2, H3C6, HDAC9, HDGF, HECA, HMMR, HOOK2, HOXB9, HSPA5, IDH1, IFT25, IGFBP4, IGSF8, IL18, IL1A, IL1R2, IL21R, IL6, ILF2, INO80, INTS6L, ITGAE, KAT2A, KCTD10, KIF24, KLF10, LCN2, LIG1, LIPG, LNPK, LOXL1, LRRC59, LRRK2, MAGEH1, MAP2K4, MCM4, MCRIP2, MFGE8, MLX, MPLKIP, MT2A, MTA2, MYO10, NAT10, NDUFS7, NFIL3, NFKBIZ, NIM1K, NPM1, NUCB2, OGA, OGT, OLR1, OPA1, OSM, PABPN1, PADI3, PALS1, PAPPA, PDCD5, PDE4B, PDGFRL, PDZD11, PGP, PNPLA6, POGLUT3, PPBP, PPP1R15A, PRELID1, PRR11, PSEN2, PSRC1, R3HCC1L, RAB7A, RAPGEF1, RBBP7, RBPJ, RCAN1, RDH16, RFC3, RFFL, RGS4, RIPOR3, RND1, RNF2, RP2, RPL38, RPRD1A, RSL24D1, S100A10, S100A12, S100A8, S100A9, SAT1, SDF2L1, SEC24B, SEMA4D, SERPINB2, SERPING1, SF1, SGCB, SH2D1B, SLC25A22, SLC37A2, SLC38A4, SLC39A8, SLC9D1, SLPI, SMG9, SMS, SOD2, SPTAN1, SSR4, STOM, STX11, STXBP2, TANGO2, TCAF1, TEAD4, TFEB, THNSL1, THUMPD1, TMEM106B, TMEM161B, TMEM38A, TNFAIP3, TNFAIP6, TP53INP2, TRIB3, TUBA1C, TUBB6, TXNIP, UPF3B, UPK1B, VCPIP1, VLDLR, WAPL, WDR36, WDR83OS, YPEL5, ZBP1, ZBTB32, ZFP69B, ZPR1
Column: peerj-07-6577-s013.xlsx-Sheet1-Unnamed_6
Caption: associated with viral infection, such as SOD2, TNFAIP3, ARG1, SERPINB2, VLDLR, HSPA5, and LCN2 (**Table S11**)  Table S11. The information of differentially expressed lncRNAs-modified genes  Click here for additional data file

Paper: PMC6408913
